Paper: PMC8629300
Source: Rummagene, which extracts columns of genes from supplementary tables. Genes are given as human symbols even where the study used another organism, and not in the table's order.

Column: pone.0260103.s001.xlsx-Supplementary_1-Unnamed_4
Caption: In total, the network comprised 52 lncRNAs, 31 miRNAs, and 186 mRNAs (Fig 2, **S1 Table**)  List of lncRNA, miRNA and mRNA in ceRNA.(XLSX)  Click here for additional data file
Genes (186): LIMA1 GABRB1 GINS4 CSRNP3 CALU STAM POLD3 POLQ SMARCE1 DPYSL2 MMD ACSL4 GPC5 MAPK1 PXK BEX4 HAS2 NR1D2 NET1 PHB1 RPS6KA5 EPB41L3 CIT ITPR1 HOXA3 ELAVL2 ZFYVE9 ZBTB18 BTRC ATAD2 GABBR2 FBXW7 DCBLD2 ZFP36L2 SAMD12 TPPP PLIN3 SOX4 MMP2 FJX1 NRAS TGFBR1 DDN KIF23 EPHA4 PTPRM CDK17 CPEB3 EZH1 SOWAHC NKIRAS1 GHITM PDPN PDIA6 HABP4 EIF4EBP1 CEP55 PTPN4 MCM7 RICTOR ETS1 OXR1 CELF2 KANK4 STK17B ARHGEF26 NR4A2 SLC12A5 IRAK4 THRB LHFPL2 MB21D2 RIMS3 ITGB8 FGF9 KPNA2 RACGAP1 UBR3 E2F2 ADARB1 ZWINT YBX1 CNTLN KIT HOXC6 ZBTB7A CNN3 CKS2 SLC16A1 NRP1 BTG3 ABCA1 WEE1 PPP3R1 DNAJC27 YWHAH HAUS8 BDNF GNS CENPQ VCAN CDK6 DAB2 HMGB2 PIP4K2A BCL11B CERCAM SECISBP2L DLGAP5 MAP3K9 PRDM1 MAPK9 LPCAT1 NOTCH2 FAXC TULP4 MAPRE3 RBL1 PGM2L1 MAP1B SSX2IP TRIB2 CALM1 HPRT1 NRIP3 IRF1 E2F1 CSRP2 CBX6 CAMTA1 SCAMP5 RAB31 MAPK8 HYCC2 ETV6 LOXL2 NR5A2 RHOC SOD2 ZNF107 EN2 PLEKHA1 C1S CHAC1 WDR37 BTN3A1 CHIC1 RBM47 NR3C2 TANC1 AKAP11 ITSN2 TRIM2 SPPL2A GNB5 PTGFRN E2F7 VAMP2 EBF1 VEGFA GNG12 PRKCE TPD52L1 SGTB PAX3 PDE10A ANKH ENPP4 SORBS2 SHCBP1 EZH2 TXNIP TP53INP1 MARCKS GALNT1 TRIM23 SOX11 PTK2B SLK RUNX1T1 TCF12 ZNF217 TSPAN12 TLCD3A ETV1 RRM2
